Paper: PMC8656740
Gene lists read by software from the paper's tables and supplementary files (Rummagene). Names were converted to human gene symbols, whatever the organism studied; row order is not kept.

Column: cancers-13-06068.nxml--Gene_ID
Caption: S1. The top 20 DEGs with the greatest changes in expression are shown in **Table 1**  Top 20 most deregulated genes. Genes were ranked based on fold change and adjusted p-values. The top 10 up- and downregulated genes are shown belowARG1LATC19orf38CCDC63PROX2TEX46H2BE1HLA-WCTXND1GLIS2-AS1RXFP3RFPL3SGP5DDX43TUBB8P2HCG17TNFAIP8L2SNORA9BMIR1302-9HGF2RL3
Genes (13): ARG1 C19orf38 CCDC63 CTXND1 DDX43 F2RL3 GP5 H2BK1 LAT PROX2 RXFP3 TEX46 TIPE2
